Paper: PMC11831628
Source: Rummagene, which extracts columns of genes from supplementary tables. Genes are given as human symbols even where the study used another organism, and not in the table's order.

Column: sj-pdf-1-imr-10.1177_03000605251315923.pdf-0-IL-18
Genes (9): IL9, IL4, IL7, IL17A, IL6, IL13, HGF, IL10, IL5

Column: sj-pdf-1-imr-10.1177_03000605251315923.pdf-31-bNGF
Genes (8): CXCL1, IL10, IL13, CSF3, HGF, IL17A, CCL27, IL18

Column: sj-pdf-1-imr-10.1177_03000605251315923.pdf-32-IL-1b
Genes (10): IL7, MIF, IL6, CSF1, IL4, CCL7, IL5, CCL2, IL9, IL2

Column: sj-pdf-1-imr-10.1177_03000605251315923.pdf-34-Eotaxin
Genes (8): IL10, CXCL1, HGF, IL13, IL18, IL17A, CSF3, IL2

Column: sj-pdf-1-imr-10.1177_03000605251315923.pdf-35-IL2ra
Genes (10): IL9, CCL2, MIF, IL5, IL6, CCL7, CSF1, IL7, IL4, CXCL9

Column: sj-pdf-1-imr-10.1177_03000605251315923.pdf-37-GROa
Genes (9): IL5, IL2, IL13, CXCL1, IL17A, IL4, HGF, IL18, IL10

Column: sj-pdf-1-imr-10.1177_03000605251315923.pdf-38-IL-6
Genes (10): CCL7, CSF1, CCL5, MIF, IL7, CXCL9, KITLG, IL6, IL9, CCL2

Column: sj-pdf-1-imr-10.1177_03000605251315923.pdf-40-IL-10
Genes (9): IL4, IL18, IL7, IL10, IL6, IL17A, IL13, IL2, IL5

Column: sj-pdf-1-imr-10.1177_03000605251315923.pdf-41-IL-9
Genes (8): CCL2, CCL7, KITLG, CXCL9, CCL5, MIF, IL9, CSF1

Column: sj-pdf-1-imr-10.1177_03000605251315923.pdf-42-TNFa
Genes (8): CCL27, TNFSF10, IL13, CSF3, CXCL1, HGF, VEGFA, IL10

Column: sj-pdf-1-imr-10.1177_03000605251315923.pdf-43-IL-16
Genes (9): IL18, IL9, CCL2, IL2, IL17A, IL5, IL7, IL6, IL4

Column: sj-pdf-1-imr-10.1177_03000605251315923.pdf-44-MCP3
Genes (8): CCL5, CSF1, TNFSF10, CXCL9, MIF, VEGFA, CCL7, KITLG

Column: sj-pdf-1-imr-10.1177_03000605251315923.pdf-87-CTACK; sj-pdf-1-imr-10.1177_03000605251315923.pdf-92-CTACK
Genes (22): TNFSF10, CSF1, CXCL1, IL6, CCL7, CXCL9, MIF, IL18, IL5, IL13, CCL5, KITLG, VEGFA, CSF3, IL7, IL10, IL2, HGF, IL9, IL4, CCL2, IL17A

Column: sj-pdf-1-imr-10.1177_03000605251315923.pdf-88-CTACK; sj-pdf-1-imr-10.1177_03000605251315923.pdf-89-MIF; sj-pdf-1-imr-10.1177_03000605251315923.pdf-90-TNFa; sj-pdf-1-imr-10.1177_03000605251315923.pdf-93-CTACK; sj-pdf-1-imr-10.1177_03000605251315923.pdf-94-MIF; and 1 more
Genes (23): IL6, HGF, CXCL9, IL18, CCL27, IL7, IL5, CSF3, IL9, MIF, VEGFA, IL13, KITLG, CCL2, IL17A, TNFSF10, CXCL1, CSF1, CCL7, IL10, CCL5, IL2, IL4

Column: sj-pdf-1-imr-10.1177_03000605251315923.pdf-91-SCF; sj-pdf-1-imr-10.1177_03000605251315923.pdf-96-SCF
Genes (18): IL9, CXCL9, CSF1, IL10, CSF3, HGF, IL17A, CCL2, IL6, IL5, IL2, IL13, IL4, IL7, CCL5, CXCL1, CCL7, IL18
